Gene lists read by software from the paper's tables and supplementary files (Rummagene). Names were converted to human gene symbols, whatever the organism studied; row order is not kept.

Genes (408): AARS1, ACTR3B, ACTR6, ADAMTS12, ADIPOR2, AFG2A, AGAP5, AIFM2, AK6, AKNAD1, AKR1C2, ALB, ALG1L2, ALG8, ANAPC10, ANKRD28, AP1B1, AP2S1, AP3S2, APELA, APEX1, APOA1, ARF3, ARHGAP12, ARHGAP33, ART4, ATOH8, ATP1A1, ATP1B3, ATP5F1E, ATP5MGL, ATP6V0E1, BCL2L12, BGLAP, BLM, BOC, BOLA2, BOLA2-SMG1P6, BRCA1, BRINP2, C19orf53, C1orf53, C1orf56, C2orf72, CA12, CAMLG, CBFB, CBS, CCNE2, CCNK, CCT7, CD300E, CD300LB, CDC50A, CDH5, CDIN1, CDT1, CDX1, CENPI, CENPS, CHORDC1, CIMIP6, CLSPN, CLTC, CNOT10, COG3, COG7, COMMD5, COMTD1, CORO1A, COX15, CSTF3, CT47B1, CTNNA1, CUTA, CYP1A1, DAZ1, DAZ2, DAZ3, DAZ4, DDX11, DDX19A, DDX60, DERL2, DHRS1, DIRAS2, DIS3L, DNAJB8, DNASE1L2, DOCK4, DPF2, DPH5, DSE, DSTYK, DVL1, ECHDC3, EEF1D, EEF1G, EFCAB11, EIF4G1, ELOVL2, EPCIP, EPS8L2, ERAL1, ERCC2, ERLN, ESS2, EXD1, EXOC3, FABP5, FAM86B1, FAM8A1, FANCF, FARP1, FASTKD2, FASTKD3, FBXO11, FBXO4, FDXR, FIMP1, FMC1, FNTB, FOLR2, FRG1, FRG2B, FSAF1, FSD2, FUT7, FYB1, GAB2, GAGE12H, GGCT, GLRA2, GOLGA8K, GOLGA8O, GPC5, GPR142, GSTM4, GTF2A1, GTF2E1, GTF3C1, GTF3C5, GTSF1L, GYS1, H2AC21, H2BC13, H3-3A, HAUS4, HAUS7, HCFC1, HMGCR, HNRNPCL1, HNRNPCL3, HNRNPH1, HNRNPR, ICMT, IER5, IKBKG, IKZF2, IL12RB1, INO80D, IPO4, IPO8, JTB, KAT14, KCTD5, KDM4D, KDM8, KIF27, KNTC1, KREMEN1, KRTAP10-4, KRTAP3-3, KRTAP4-12, KRTAP5-1, KRTAP5-3, LCTL, LDB1, LENEP, LEO1, LETM1, LGI2, LHB, LIAS, LIG3, LINGO3, LMTK3, LOC102723502, LOC102723532, LYZL6, MAGEB4, MAK16, MANSC4, MAU2, MCRIP2, MED10, MED23, METTL21C, METTL25B, MNMIP1, MOGS, MPND, MRAS, MRPL21, MRPL40, MRPS18A, MRPS21, MRPS24, MRTO4, MTREX, MYBL2, MYCT1, MYL6, MYO1B, MZF1, N4BP2, NAA16, NAGA, NARS1, NARS2, NBAS, NCAPH, NDUFS4, NEK6, NELFCD, NFATC1, NIPAL1, NMT1, NNT, NOA1, NOL11, NOL8, NOL9, NPPC, NRBP1, NSFL1C, NSMCE4A, NSRP1, OR2A42, OR5AC2, OR7E24, OVCA2, PARM1, PBX2, PDAP1, PFAS, PFDN5, PGLS, PIM2, PLAAT5, PLAC9, POLE, POLR2J, POLR2J3, POLR3B, POLR3C, POP1, POTEB3, POTEJ, PRAMEF5, PRCC, PRIM2, PRMT6, PROX1, PSG9, PSMD12, PSMG4, PSTK, PTCRA, PTDSS1, PTGFRN, PTPA, PTPN11, PTPRQ, PXMP2, PXMP4, RAB5IF, RABGGTA, RBM14-RBM4, RBM42, RBMXL2, RBX1, RFT1, RIPK1, RMI1, RMND1, RNASET2, RNF103-CHMP3, RNF41, RNF8, RPA1, RPL13A, RPL35A, RPS16, RPTOR, RRP12, RRP15, RSPH3, RUMY3, RUMY4, RUNX1, RUVBL2, SACK1A, SAE1, SAR1B, SBDS, SBF2, SCO2, SCX, SEC22A, SECISBP2L, SEL1L3, SF3A3, SFXN4, SFXN5, SGF29, SH3GL1, SH3TC2, SHOC1, SHQ1, SKP1, SLC12A1, SLC17A3, SLC29A4, SLC30A3, SLCO1C1, SLFN5, SMN1, SMN2, SNAPC5, SNU13, SOS1, SOX12, SPATA31C1, SPDL1, SPIN3, SPINT4, SPRED2, SRD5A3, SRP72, STOM, SULT1A3, SULT1A4, SYNRG, TACC3, TADA1, TAF4, TAF6L, TCTN1, THAP10, THRB, TIMD4, TLE3, TMC2, TMC4, TMCO6, TMEM114, TMEM164, TMEM219, TMEM230, TMEM234, TMEM258, TMEM81, TMIGD3, TNS3, TRIM25, TRIM43, TRIM43B, TRIM74, TRIM9, TRPC5, TRRAP, TSHZ2, TSLIG3B, TUBB, TUT1, TXNDC12, TXNRD3, UBA1, UFM1, UPK3BL1, UPK3BL2, URI1, USE1, USP49, USP8, UTP6, VEZT, VPS35, VPS36, VTA1, VWA5A, WAC, WFDC2, XAGE1A, XAGE1B, ZFP1, ZFX, ZMYND8, ZNF148, ZNF217, ZNF417, ZNF519, ZNF622, ZNF695, ZNF708, ZNF791, ZNF862
Column: 41408_2023_863_MOESM4_ESM.pdf-614-WDR4
Caption: genome-wide CRISPR-Cas9-mediated knockout screens in haploid and diploid KBM7 cells (Fig. 4c, Supplementary Table **3**)  Supplementary Table 3

Genes (434): ACD, ACTB, ADGRA3, ADGRG6, ADIG, ADO, AGFG1, AGPAT2, AHCYL1, AKAP11, ALDH1A2, AMD1, ANKRD55, ANXA3, APOL2, ARGFX, ARHGEF38, ARHGEF9, ARK2N, ASH2L, ATIC, ATP1A3, ATP2A3, ATP2B1, ATP5F1A, ATP5F1C, ATP5MG, ATP6V1A, ATRIP, ATXN2L, B3GAT2, B4GALNT3, BARD1, BIRC2, BMP8A, BRI3BP, BRMS1, C1QL2, C2orf81, C4A, C4B, C7, CABP7, CACNA2D2, CACNB2, CACNG4, CALCRL, CAPZB, CATSPER4, CAVIN4, CCDC86, CCL25, CCT2, CD44, CDC16, CDC6, CENPL, CENPN, CENPS-CORT, CERS2, CFHR2, CHCHD1, CHD8, CHMP1B, CHP2, CHRDL1, CINP, CIT, CLCF1, CLEC18B, CNOT9, COL20A1, COPE, CPSF6, CPT1C, CSDE1, CSTF2, CTCF, CWF19L2, CWH43, CXCL1, DCDC2B, DDX10, DDX27, DDX3X, DDX43, DGKD, DIS3, DMXL2, DNAJC17, DTL, ECT2L, EDC3, EDF1, EIF3L, EIF4E, EIF5, ELL, EMC4, EOGT, ERCC1, ERI1, ERI3, EXOC3L2, EXOSC10, EXOSC8, FAM13A, FAM20B, FAM234A, FANCA, FBXL18, FBXO22, FCMR, FIP1L1, FKBP4, FLII, FNDC5, FTMT, FUS, FZD9, GABPA, GDE1, GFM1, GFOD2, GIMAP6, GLOD4, GLT6D1, GNAT3, GNL1, GNRHR, GOLGA6B, GOLGA8N, GOLGA8Q, GON4L, GPR17, GPR176, GRIN1, GRIN2C, GRXCR2, GSTA2, GTPBP10, GUCA1A, GYS2, H2AB1, H2AC20, H2BC5, H3-4, HBQ1, HEATR9, HELQ, HERC5, HILPDA, HJURP, HNRNPA2B1, HNRNPC, HNRNPCL4, HNRNPF, HNRNPH2, HNRNPH3, HNRNPM, HP, HRCT1, HROB, HSCB, HSPB6, HTR4, HVCN1, IBA57, ID3, IDH3A, IFNK, IGFBP2, IL22RA2, IMP4, IMPDH2, INSL5, INTS1, INTS11, INTS3, IPO13, IPO7, IQGAP2, ISCA2, ISG20L2, ISLR2, KAT5, KATNB1, KCNA6, KCND3, KCNQ5, KDELR3, KLF16, KLHDC4, KLHL17, KRTAP19-3, KRTAP5-11, LCE2A, LIMD2, LMF1, LRRC58, LRTM2, LSM8, LTA4H, LYZ, LZTS3, MAD2L1, MAPK7, MBNL2, MCM3AP, MEAF6, MED15, MED18, MED21, MEIS2, METTL2B, MIEF1, MITD1, MOB4, MPHOSPH8, MPP1, MRM2, MRM3, MROH6, MRPL2, MRPL23, MRPL27, MRPL43, MRPL58, MRPS15, MS4A7, MST1, MSTO1, MVD, MYG1, MZT1, N4BP2L1, NAE1, NAIF1, NBPF20, NCBP1, NDUFAF4, NDUFAF8, NES, NGLY1, NIBAN1, NIPA2, NONO, NOP10, NOTUM, NRDE2, NUDCD2, NUDT15, NUP153, NXPE4, OAZ1, OCIAD2, OGDHL, OLFML3, ONECUT3, OR13C8, OR1A1, OR1G1, OR1I1, OR2A4, OR2A7, OR4D11, OR4F5, OR4K13, OR4N4, OR5AR1, PABPC1, PAPPA, PAQR8, PAQR9, PDCD11, PDRG1, PDSS1, PEX7, PHB1, PHLPP1, PIANP, PIGA, PIGF, PLTP, POLR2G, POMP, POP4, POTEC, POTEF, PPIA, PPM1M, PPP2R2A, PPP2R3B, PPP6R2, PPT2, PRAG1, PRAMEF27, PREP, PRKAG3, PRKD1, PRPF3, PRPF6, PRR29, PSMD14, PTCD3, PTPRG, PUM3, PYROXD2, QNG1, RAB2A, RABGEF1, RAD23B, RALB, RALGDS, RAN, RARS1, RBM4, RBM8A, RELA, REM1, REV1, REXO1, REXO5, RFX7, RGS19, RGS6, RMND5A, RNF168, RNF6, RPTN, RSRC2, RTF1, RTF2, RWDD4, S100A13, SAC3D1, SAFB, SAMD13, SAP18, SCGB1C2, SDHC, SDS, SEC63, SELENOI, SEMG2, SH3GLB2, SHARPIN, SKIC3, SLC12A7, SLC16A2, SLC22A15, SLC25A25, SLC35E4, SMARCD2, SNAPC2, SNRNP40, SOX4, SPATA21, SPMIP3, SPNS1, SSTR3, STAU2, STMN3, SYNPO, TAF1C, TCEA2, TEAD2, TEX35, TG, TGS1, THOC5, THOC7, TIMM22, TIMM23, TIMM23B, TMED10, TMEM150C, TMEM242, TMEM80, TMTC1, TMTC3, TOE1, TOMM20, TOPBP1, TOPORS, TPT1, TRAF2, TRAK1, TRAPPC11, TRAPPC3, TRAPPC6A, TRIM39-RPP21, TRIM54, TRIM66, TRIM8, TRMT10C, TRNAU1AP, TRPC4AP, TRUB2, TTLL6, TYMS, U2AF2, UBE2W, UQCR10, URB2, USP32, VPS29, VSIR, VSTM2A, VSTM2B, WDR25, WDR7, WDR81, WIPI2, WNT4, XIAP, XKR6, XRCC1, YJU2, YME1L1, ZBED4, ZC3H13, ZFHX3, ZNF281, ZNF319, ZNF431, ZNF454, ZNF506, ZNF646, ZNF649, ZNF681, ZNF703, ZNF706, ZNHIT3
Column: 41408_2023_863_MOESM4_ESM.pdf-615-PPIAP3
Caption: genome-wide CRISPR-Cas9-mediated knockout screens in haploid and diploid KBM7 cells (Fig. 4c, Supplementary Table **3**)  Supplementary Table 3

Genes (437): ABHD17A, ABHD4, ACADL, ADAM29, ADAP2, AFF3, AFF4, AIMP1, ANKRD12, ANKRD52, ANO6, ANP32B, AP3M2, APOF, ARAP2, ARF5, ARHGDIA, ARHGEF12, ARHGEF19, ARL17A, ARL17B, ARPC4-TTLL3, ASIC1, ATMIN, ATP11A, ATP4B, ATP5PO, AUP1, AVIL, BAZ1A, BCL2L1, BEST2, BIRC5, BLK, BPNT2, BRCA2, BRD4, BRD8, BTBD9, C1orf122, C21orf58, CAB39, CABP4, CADM2, CAPZA1, CARMIL3, CASC3, CAVIN1, CBLN3, CBX8, CCDC148, CCDC152, CCDC191, CCDC22, CCDC32, CCDC93, CCNH, CCNO, CCR5, CD8A, CDIPT, CDK2, CEBPG, CENPA, CENPU, CES2, CFAP298, CFAP53, CFAP95, CFTR, CHAF1B, CHRAC1, CHST5, CIAPIN1, CIP2A, CLEC18C, CLEC3B, CMC4, CMTM5, CMTM6, COL23A1, COMMD7, CORO6, CPSF4, CPSF7, CRACR2B, CRYZ, CSDC2, CSRP2, CTTNBP2, CYB5R4, CYLD, DBX1, DCAF13, DCLK3, DCP1B, DCP2, DDOST, DDX1, DDX51, DEFB114, DGCR6L, DGKB, DIAPH2, DIP2C, DMAC2, DMP1, DNAAF3, DNAJC5B, DNASE2, DPF1, DUSP10, DUSP14, DUSP7, EBAG9, ECM1, EDARADD, EFHC1, EFNA3, EGR4, EIF2B1, EIF2S1, EIF4A1, ELAC2, ELK1, ELOF1, ELP2, ELP6, EOLA2, EPRS1, ERC2, ERI2, ESF1, EXOC4, EXOSC9, EYA4, FADS2, FAIM2, FAM153A, FAM163A, FAM174C, FAM217B, FAM32A, FAM9B, FARS2, FBXO17, FBXW7, FCGR1A, FETUB, FGF13, FMN1, FOXK1, FPGT-TNNI3K, FTH1, FZR1, G3BP1, G6PC2, GATD1, GCFC2, GET1-SH3BGR, GINS3, GMNN, GNB1L, GNG10, GOLGA6L9, GOLGA8R, GOSR2, GP5, GPBP1L1, GPC6, GPR39, GSTCD, GTF2A2, GTF3C3, H2AZ1, H3C2, HCRT, HES6, HJV, HM13, HORMAD2, HOXA9, IAH1, ICAM2, IFI44, IFNA10, IGFL4, IKBKE, IL17RB, IL24, IL27RA, IMMT, INTS4, INTS6, INTS7, IPMK, ITGA1, IVNS1ABP, KDF1, KLC4, KLF3, KRTAP10-3, LACTB, LAMTOR5, LCMT1, LHFPL1, LOC100652777, LONRF3, LPO, LRFN4, LRRC24, LSG1, MAFA, MALSU1, MAOA, MAP3K3, MAST3, MBD3, MBNL1, MCM2, MCPH1, MED27, MED28, MED7, MEIS1, METTL1, METTL2A, MFF, MICAL2, MIF4GD, MIS12, MIX23, MKX, MLH3, MMP23B, MMP28, MPV17L2, MRFAP1, MRPL32, MRPL37, MRPL45, MRPS2, MRPS35, MT1F, MTMR6, MTPN, MTRES1, MYL12A, MYT1, NAA25, NAPA, NCAPH2, NDRG1, NDUFA10, NDUFA11, NDUFS1, NEUROD4, NIPBL, NKAPD1, NOC4L, NOL12, NOL6, NSD1, NSUN2, NSUN3, NUP107, NUP50, OIP5, OLFM4, OPRL1, OPRM1, OR1J1, OR2A1, OR2L13, OR52K2, OR6K3, OSBPL8, OTX2, PACS1, PARG, PARN, PARP12, PARP3, PCDH11X, PCDH15, PCM1, PDE1B, PDPR, PGGT1B, PIK3C2A, PKNOX1, PLA2G10, PLSCR2, PLVAP, POLA1, POLH, POLL, POLR1E, POTEB, POTEB2, PPIL2, PPM1K, PPP1R35, PPP4R2, PRDM1, PRKCSH, PRR12, PRRC2C, PTAR1, PTPRO, PXDC1, PYM1, PYURF, RAB10, RERE, RFC4, RFNG, RHOXF2B, RIBC2, RIC1, RILP, RNASEH1, RNASEH2C, RNF4, RNPS1, RPL29, RPS27, RPS28, SAP30, SART1, SCAMP3, SEC61A1, SEPTIN3, SERF1A, SERF1B, SF3B2, SFSWAP, SH2D7, SH3BGR, SH3RF2, SHC4, SHD, SIPA1L2, SLC15A1, SLC16A11, SLC24A1, SLC25A2, SLC31A2, SLC35E2B, SLC46A1, SLC5A5, SNAPC1, SORCS1, SORD, SPATA22, SPMIP10, SPNS2, SPP2, SPTB, SRA1, SRC, ST6GAL2, STEEP1, STIMATE-MUSTN1, STK24, STRA6, STRC, STX17, STX1A, STXBP3, SYNE3, SYNPO2L, SYVN1, TAF10, TAF5L, TANGO6, TBC1D12, TCEAL2, TCTA, TEDC2, TEFM, TENM2, TFAM, TFAP4, TFB2M, TFCP2, TIGD2, TIGD5, TIMM8A, TLCD3A, TMEM131, TMEM178A, TMEM41B, TNFSF12, TNFSF12-TNFSF13, TNFSF13, TNFSF4, TNNI3K, TOB2, TOMM40, TPH1, TPRG1L, TRIM73, TRPM7, TSNARE1, TTC4, TVP23A, TXNDC5, TYRP1, UBA2, UBAP1L, USP31, USP54, USP6NL, USP7, USPL1, UXT, VAPA, VPS13D, VPS28, VPS37B, VPS4A, VPS51, VPS54, WAPL, WASHC3, WDR12, WDR75, WNT5B, WRAP53, YOD1, ZDHHC17, ZNF222, ZNF586, ZNF609, ZNF623, ZRSR2
Column: 41408_2023_863_MOESM4_ESM.pdf-616-YIPF5
Caption: genome-wide CRISPR-Cas9-mediated knockout screens in haploid and diploid KBM7 cells (Fig. 4c, Supplementary Table **3**)  Supplementary Table 3

Genes (435): ABCC9, ACP3, ACTA1, ACTRT3, ADRA1B, AIFM1, ALX4, AMFR, ANAPC4, ANGPTL2, ANKRD46, AP5Z1, APOL6, ARHGAP15, ARSJ, ART3, ATF7, BCAN, BCL11A, BCL2, BCL2L11, BICDL2, BMP8B, BOLA3, BORCS6, BRD9, BUB1, C12orf60, C14orf93, C20orf141, C5orf24, C8G, CALML4, CALML6, CAMK4, CAPSL, CAPZA2, CBFA2T3, CCDC102B, CCDC127, CCDC34, CCDC73, CCDC77, CCR2, CD2BP2, CD8B, CDK5RAP2, CEACAM3, CECR2, CEP120, CETN1, CFAP157, CFAP20, CFAP300, CHADL, CHTOP, CLASP1, CLEC18A, CNKSR3, CNOT11, CNPY3-GNMT, CNTF, COL5A1, COL5A3, COMMD3, COQ3, COQ6, COX4I1, COX6A1, COX7A1, COXFA4L2, CST2, CSTF1, CT47A1, CT47A10, CT47A11, CT47A12, CT47A2, CT47A3, CT47A4, CT47A5, CT47A6, CT47A7, CT47A8, CT47A9, CTDSPL2, CTNNBL1, CUL4B, CXCR6, CXorf49, CXorf49B, CXorf51A, CXorf51B, CYP3A7, CYP3A7-CYP3A51P, DAP, DAZAP2, DDR1, DDX6, DLX3, DNAL4, DOLPP1, DRAXIN, DUS2, DUSP12, ECI1, EIF2AK2, EIF3G, EIF3J, EIF3M, EIF4EBP1, EPB41L1, ERVW-1, EXOC1, EXOC3L1, EXOC8, FANCE, FBXW5, FEZF2, FJX1, FKBP8, FXN, FXYD2, GALNT1, GCLC, GLYR1, GNRH1, GPR107, GPR161, GPR55, GPR84, GRIK5, GRM8, GSDMC, GTF2H1, HABP2, HAUS2, HAUS8, HBZ, HCAR2, HCK, HDHD2, HEATR1, HEPN1, HES1, HIBCH, HIPK2, HLA-DRA, HMGCS2, HMGXB4, HMX1, HNF4G, HNRNPL, HS3ST4, HSPA8, IFI27L2, IFITM1, IGF2BP1, IL17RE, IL22RA1, IL9R, INTS15, IQCJ-SCHIP1, IRF9, ISCA1, IZUMO2, JRKL, KANSL3, KDM2A, KIF16B, KIFC3, KLF6, KLHL42, KLK7, KRTAP10-6, KRTAP24-1, LCE3E, LDLRAD3, LETM2, LHFPL4, LLGL1, LLPH, LMNTD2, LOC102723655, LOC102723713, LOC107985567, LOC728392, LPAR2, LRG1, LRRC18, LRRC25, LRRTM1, MADCAM1, MAGEA6, MAML1, MASP2, MATR3, MCM4, MED6, MGARP, MGRN1, MINDY2, MMGT1, MOB3B, MORN4, MPDU1, MRGPRX3, MRPS10, MRPS6, MS4A1, MTERF4, NAA20, NAA50, NCAPD3, NCOA2, NCOA5, NDEL1, NDUFA2, NGDN, NIM1K, NKX2-4, NMNAT1, NOC2L, NOL7, NPPB, NSMCE1, NSUN7, NUP62, NUP93, NUTM2F, OCM2, OLFML2B, OMA1, OR10H2, OR2B6, OR4D9, OR4X2, OR51D1, OR5D13, ORAI3, OSCAR, OSTF1, OTULIN, OXSM, PABPC5, PADI2, PAPOLG, PAQR4, PARD6A, PARP8, PCDHA13, PCDHGA3, PCDHGA6, PDC, PDGFB, PDS5A, PDSS2, PGPEP1, PI4KA, PIP4K2C, PITRM1, PKD1, PLAC8, PLCD4, PLEKHH2, PLIN3, PMPCB, POLG, POLR2E, POTEM, PPP1R15A, PPP1R15B, PPP2R5A, PPP4R3A, PRAMEF7, PRAMEF8, PRMT7, PRODH2, PRP4K, PRPS1L1, PSG1, PSG3, PSMB1, PSMC1, PSMD1, PSME2, PTGDS, RAB34, RAB3A, RAB9B, RABGGTB, RABL3, RAD18, RALGAPA2, RANBP9, RAX, RBM14, RELL1, RGP1, RGS16, RHBDL3, RIPOR2, RMDN1, RNF11, RNF151, RNF20, RNF220, RORA, RPF1, RPL7L1, RRM1, RRP1, RRP9, RRS1, RXRG, S100A14, S100A5, SAMM50, SAP30BP, SATB1, SAV1, SBSN, SCAMP5, SCAP, SCFD1, SEPTIN12, SHISA3, SIGLEC5, SLA2, SLC18A1, SLC25A30, SLC30A10, SLC30A6, SLC34A1, SLC38A2, SLC4A1AP, SLC4A7, SLK, SLX4, SMC5, SMR3B, SMTNL2, SNX24, SPAG16, SPAG7, SPDYE3, SPN, SPOUT1, SPTLC2, SRL, SRP9, SRXN1, SSX3, ST20-MTHFS, ST3GAL2, STIMATE, STRIP1, STYX, SUPT16H, SYNM, TAS2R43, TBC1D26, TBCE, TCEAL1, TCEAL4, TELO2, TENT2, TERF1, TESC, TFE3, TFPT, THAP4, THOC1, TINF2, TJP3, TLR10, TM2D3, TM7SF2, TMEM108, TMEM176B, TMEM38A, TMEM38B, TMEM74, TNXB, TOMM34, TP53TG3, TP53TG3B, TP53TG3C, TP53TG3D, TP53TG3E, TP53TG3F, TRHR, TRIM36, TRIM41, TRMT2A, UBALD2, UBE2L6, UBL4B, UBXN1, UGT1A6, UQCRB, UROD, USP29, USP3, USP30, VAMP4, VDAC3, VSTM1, VSTM5, WDFY2, WDR13, WDR54, WDR73, WDR91, WIPF3, WRNIP1, YBEY, ZBED11, ZBTB11, ZDHHC1, ZDHHC16, ZFPM1, ZNF142, ZNF143, ZNF212, ZNF254, ZNF302, ZNF492, ZNF540, ZNF624, ZNF66, ZNFX1, ZNRF1, ZPR1, ZSCAN20
Column: 41408_2023_863_MOESM4_ESM.pdf-617-CXCR2
Caption: genome-wide CRISPR-Cas9-mediated knockout screens in haploid and diploid KBM7 cells (Fig. 4c, Supplementary Table **3**)  Supplementary Table 3

Genes (436): ABHD15, ACP4, ACR, ACSL1, ADGRB2, AEBP2, ALG10B, ALPI, ALX1, AMY2A, ANAPC5, ANKRD34C, ANXA8L1, AP1AR, AP1M1, APLF, APOBR, AQP8, ARF6, ARGLU1, ARHGAP26, ARHGAP32, ARL4C, ARPC5L, ARRDC1, ASB6, ATAD2, ATP13A3, AVP, AZGP1, B3GAT3, BLOC1S2, BORCS7, BORCS8-MEF2B, BRF1, BRF2, BTBD8, C1GALT1, C1QTNF4, C2CD4D, C3orf38, C4orf36, CA1, CACNA1S, CARS1, CASK, CCDC188, CCL3, CD3G, CDC23, CDC37, CDS1, CELSR3, CERS1, CERS3, CFAP221, CFAP298-TCP10L, CFAP57, CHAT, CHGB, CHRNA6, CISH, CKMT1A, CKMT1B, CLEC4F, CLP1, COA8, COL22A1, COL5A2, COPS8, COPZ1, CORO7, CORO7-PAM16, COX19, COX5A, COX5B, CPB1, CPNE5, CSE1L, CTAG2, CTBP2, CTDNEP1, CYBA, CYP20A1, CYP21A2, DCAF10, DDX24, DEFB132, DESI2, DEUP1, DEXI, DGAT2L6, DHDDS, DHFR, DLGAP4, DNAJC8, DNHD1, DRD1, DRD4, DSCC1, DUSP6, EDNRB, EFNA5, EHD1, EIF3F, EIF4H, EIF5B, ELMO3, EMC2, EMC3, ENDOG, EOLA1, EPDR1, EPG5, ESPL1, ETV5, F2, FAM117B, FAM177A1, FAM228B, FAM89B, FAM9C, FBXL12, FBXL7, FECH, FERMT1, FGF10, FITM2, FOSL2, FOXRED1, FRMD1, FRMD8, FUT8, GABRQ, GABRR2, GBE1, GBP1, GET3, GFRA1, GGA2, GKN1, GLCE, GMPS, GNL2, GOLGA8H, GOLGA8J, GPATCH4, GPN1, GPR26, GPX8, GRIK4, GRIPAP1, GRK7, GSTA1, GTF2I, GTPBP4, H2BC3, H6PD, HAP1, HAPSTR1, HCFC1R1, HNRNPD, HNRNPUL2, HOMER2, HSPA1A, HSPA1B, HTR1D, ID2, IFNA6, IFT172, IFT57, IGF2BP2, IL13RA2, INO80, IRS2, ISOC2, ITGB7, ITPRIPL2, JAM3, JUN, KCND1, KCTD12, KEAP1, KIN, KLF13, KLF9, KLHL20, KLK15, KMT5A, KRABD4, KRT18, KRT83, KRTAP10-5, LAMA3, LCE6A, LDHB, LGALS12, LILRA5, LIMK1, LINGO2, LINS1, LPL, LRAT, LRP10, LRRC56, LSM10, LTB, LTBP2, LTV1, LXN, MACC1, MAL2, MAN1A2, MAP4K4, MAX, MBTPS2, MED26, MED30, METAP2, METRN, MEX3B, MGST3, MIA3, MID2, MIS18BP1, MKNK1, MRPL15, MRPL38, MRPL54, MRPS5, MRS2, MSANTD2, MYD88, MYH9, NAA40, NCAPG2, NCLN, NDST2, NDUFAF5, NFX1, NLRP10, NOCT, NOP58, NPBWR2, NR2C2, NR4A3, NSA2, NUDT4, NUDT4B, NUP88, NUTM2B, NUTM2E, NXT1, OLIG2, OR4C12, OR5H14, OR7A5, OR8A1, OR8H1, ORM2, OSBP, OSTN, OTP, OTUD7A, OXGR1, PABPC4L, PAEP, PALB2, PATL1, PCGF1, PCGF2, PDE6D, PDF, PEX10, PEX11B, PFDN2, PGP, PIKFYVE, PIM3, PIWIL3, PKIB, PLCB1, PLG, PLSCR5, PODXL2, POGK, POTEG, POTEH, PPP6R3, PRB2, PRCD, PRMT2, PRR11, PRR23D1, PRR23D2, PRRG1, PRXL2A, PTBP1, PTGDR, PUS10, PYCARD, RAD51, RANBP2, RANBP3, RARA, RASGEF1C, RAVER1, RBM15, RBM3, RECQL4, REEP3, RELCH, REXO2, RGCC, RGPD8, RGS1, RGS12, RHOA, RIMOC1, RNASE8, RPL22, RPL38, RPS4Y1, RRN3, SAA2-SAA4, SAMD4B, SCAND1, SCNM1, SCRIB, SCTR, SEMA4D, SEMA6D, SEPHS1, SETD3, SKIDA1, SLC20A1, SLC25A38, SLC25A51, SLC2A12, SLC30A2, SLC30A9, SLC36A1, SLC38A3, SLC38A7, SLC40A1, SLC41A1, SLC75A1, SLFNL1, SLX1A, SLX1B, SNAPC3, SNAPC4, SNX17, SNX27, SPACA9, SPANXA1, SPANXA2, SPCS3, SPRING1, SPRR2E, SPSB2, SQSTM1, SRF, STARD10, STARD5, STEAP3, STK11, SUN3, SUSD3, SUSD4, SV2C, SWSAP1, TAF1A, TAF4B, TAL1, TBCD, TCP11L1, TECTB, TESK2, TFG, TGFB1, TGIF2LY, TH, THAP2, THRA, TIE1, TM2D1, TMEM220, TMPRSS3, TNFAIP8L2-SCNM1, TNFRSF14, TNFSF18, TNIP1, TNNI3, TONSL, TPSB2, TPSD1, TRIB1, TRPV1, TSC22D3, TSPAN33, TUBB3, TUBB8, UBE2J2, UBE2T, ULBP2, UQCRFS1, USP5, USP9Y, UTF1, UTY, VAMP3, VARS2, VCF1, VPS26A, VPS41, VPS52, WDR33, WFDC9, XPNPEP2, YEATS4, YPEL1, YPEL5, ZBTB37, ZBTB5, ZBTB7B, ZG16B, ZMAT2, ZNF208, ZNF213, ZNF283, ZNF589, ZNF705D, ZNF75D, ZNF777, ZNF792
Column: 41408_2023_863_MOESM4_ESM.pdf-618-EGLN2
Caption: genome-wide CRISPR-Cas9-mediated knockout screens in haploid and diploid KBM7 cells (Fig. 4c, Supplementary Table **3**)  Supplementary Table 3

Genes (431): ABCA1, ABCB5, ACADVL, ACE2, ACER1, ACOT8, ACP6, ACTG1, ACTR3C, ACTR8, ADAMTSL3, ADI1, AFP, AGO2, AGPAT5, AHCY, AMY2B, ANKRD53, ANTXRL, AP1G1, AP1S3, APC2, AQR, ARFGAP3, ARHGEF6, ARL5C, ARL6IP6, ARSA, ARSK, ARV1, ASAP1, ASCL3, ASGR2, ATP6V0A4, B4GALT1, BANP, BARHL2, BBS4, BCLAF1, BEND7, BEX5, BHLHE40, BHLHE41, BLTP3B, BLZF1, BRWD3, BSPH1, BSPRY, C15orf40, C18orf54, C2orf68, C6orf141, C9orf57, CACTIN, CAMK2D, CAPRIN2, CCDC120, CCDC125, CCDC184, CCDC40, CCDC88C, CD19, CD200R1L, CD33, CDC20, CDC45, CDCA8, CDK20, CEBPD, CELA3A, CEP135, CEP192, CEP97, CHD4, CHMP2A, CHURC1-FNTB, CIART, CIMAP1D, CIMIP2C, CITED4, CLIP2, CLNS1A, CLPSL2, COLEC10, COPS9, COQ9, COX16, CPNE6, CRYAB, CSTPP1, CTDP1, CXADR, CYP2B6, CYP2D6, CYP2E1, CYTIP, DBNDD1, DCLRE1C, DDX17, DDX25, DEFB128, DHODH, DNAL1, DND1, DPH2, DUSP11, DUSP18, EBLN1, EFCAB5, EIF3K, EIF5A, EMP3, ENDOV, EPHB1, EPM2A, ERLEC1, EVX1, F2RL3, FAM161A, FAM174B, FAM221B, FAM86B2, FANCG, FAR2, FBXW10B, FGF22, FGFBP1, FIS1, FOXD2, FUT2, GABRE, GAD1, GALNT6, GAST, GCNT7, GEN1, GGA1, GLI3, GLRX3, GOLGA8A, GOLGA8B, GPM6A, GPR19, GRIA2, GSK3A, GTF3A, H2AC12, HBS1L, HES5, HES7, HHLA2, HIF1A, HIF1AN, HLA-DQB2, HNRNPA1, HNRNPA3, HOXC10, HPR, HPSE, HSD3B7, HSF1, IFIT1B, IFNA17, IFT38, IFT54, IGFBP6, IL1A, IL1R2, ING1, INSRR, INTS13, IPO9, IVD, JMJD8, KCNN3, KCNQ4, KCNS2, KCNT1, KCTD13, KIF3A, KIR3DL3, KLC1, KLHL15, KLHL18, KLHL24, KLHL29, KLHL5, KNCN, KRTAP4-11, KYAT1, LCE2D, LCE3C, LCE3D, LCK, LDHD, LETMD1, LRCH1, LRRC39, LRRC41, LRRC49, LRRIQ4, LSM6, LYPD4, MAGEA3, MAGED4, MAGED4B, MAP1LC3B2, MARCHF5, MCFD2, MIDEAS, MIER3, MMP14, MNAT1, MPPE1, MPV17, MRPL10, MTA3, MTFP1, MTFR1, MTHFD1L, MUC3A, MVP, NAIP, NBPF3, NDUFA6, NDUFB7, NEDD8, NEDD8-MDP1, NEK9, NEO1, NINJ2, NMD3, NMUR1, NOP14, NRG1, NRG2, NUDT12, NUMA1, NUMB, NUP205, NUP98, NWD1, ONECUT2, OPN1MW, OPN1MW2, OPN1MW3, OR1J4, OR1Q1, OR2T4, OR4D6, OR5AN1, OR5M8, OR6C68, OSGEP, OSTM1, OVOL2, OXA1L, PAK2, PCBD2, PCDHB1, PCF11, PDCD6, PDIA4, PDP1, PEX13, PGBD3, PHF10, PHF21A, PHF7, PIBF1, PIMREG, PITX1, PKD2, PLEKHA2, PLEKHA7, PLOD2, PLPP1, PMEL, PNPLA2, POTEA, POTEE, PPP1R17, PPP1R9B, PPP4R3B, PRDX5, PRKAB1, PRR20A, PRR20B, PRR20C, PRR20D, PRR20E, PRSS2, PRSS53, PRTFDC1, PSG8, PSMF1, PSORS1C2, PTPN20, PWP1, PYROXD1, RAB11A, RAB15, RAB2B, RAB3B, RALY, RB1CC1, RBMS1, RCN2, REM2, RGPD5, RGPD6, RIDA, RNASEK, RORC, RPEL1, RPS6KA1, RRP7A, RTL1, RXRA, SAA4, SALL4, SAMD12, SCARB2, SCGB1D1, SCHIP1, SCNN1B, SEC31B, SELENOT, SEPTIN1, SERINC5, SHISA5, SIGLEC11, SIGLEC7, SIRT1, SIRT5, SLC16A13, SLC25A48, SLC37A2, SLC43A2, SLC6A11, SLC7A5, SNRNP27, SNRPD1, SOWAHC, SPANXB1, SPATA2, SPIRE2, SSMEM1, STC2, STIL, STON2, SUSD5, SVIL, SYNDIG1L, SYPL1, TAFA5, TARBP1, TBCA, TBL1Y, TBL3, TBP, TCEA1, TCEANC2, TCF24, TDRD6, TEX19, TGIF2LX, TGM3, THAP1, THAP3, TICRR, TLCD3B, TLE1, TMEM174, TMEM231, TMEM263, TMEM31, TMEM70, TMPRSS11A, TPRG1, TPRN, TREH, TRIM52, TRIM64B, TRIT1, TRPV6, TSC22D1, TSLIG3C, TSPAN10, TSR1, TUBE1, TULP4, TYK2, UBAP1, UBE2H, UBE3A, UFD1, ULK4, UNC45A, USF2, VEGFC, VPS26C, VPS53, VPS72, WNT11, XRCC6, YAE1, YEATS2, ZBTB10, ZBTB34, ZKSCAN4, ZMYM5, ZNF106, ZNF138, ZNF177, ZNF211, ZNF234, ZNF253, ZNF322, ZNF354A, ZNF442, ZNF486, ZNF559-ZNF177, ZNF578, ZNF655, ZNF707, ZNF711, ZNF718, ZNF730, ZNF75A, ZNRF4
Column: 41408_2023_863_MOESM4_ESM.pdf-619-RASGRP2
Caption: genome-wide CRISPR-Cas9-mediated knockout screens in haploid and diploid KBM7 cells (Fig. 4c, Supplementary Table **3**)  Supplementary Table 3

Genes (440): ABCD1, ABCE1, ABRACL, ACO1, ACP2, ACTR1A, ACVR1B, ADAMTS10, ADAMTS4, ADCY5, ADGRE3, ADGRG5, ADGRL4, ADPRH, AFM, AGT, AJUBA, AKR1B1, ALDH3A1, ALKBH3, ALPL, AMDHD2, ANKRD34A, APOD, AQP5, AQP7, ARB2A, ARMH2, ASB7, ASCC3, ASNSD1, ASPSCR1, ATN1, ATP13A1, ATP5IF1, ATP6V1F, B3GNT8, BACH1, BAG4, BCHE, BGN, BIVM, BMS1, BOD1L1, BOK, BOLL, BPIFC, BRIX1, C16orf54, C16orf89, C16orf96, C19orf25, C1QTNF5, C1orf210, C5AR2, CAAP1, CALCOCO2, CALML5, CALN1, CARM1, CASP10, CCDC78, CCDC90B, CCL2, CCL27, CCNT1, CCNT2, CDKN2C, CDS2, CEACAM5, CELF1, CEMIP, CFAP418, CHCHD4, CLDN14, CLTA, CMA1, CMKLR1, CMPK2, CNFN, CNGA1, CNOT3, CNTN6, COL3A1, COLQ, COMMD3-BMI1, COMMD8, COPS2, CPA1, CPA6, CPEB2, CPNE1, CRYGD, CTNNAL1, CTNND1, CTSD, CTSK, CUL1, CXCL12, CXCR5, CYP11A1, DCAF4L2, DCTN5, DDB1, DDN, DDX3Y, DDX42, DDX49, DDX59, DESI1, DGKA, DHRS4L2, DIDO1, DIRAS3, DLEC1, DSN1, E2F8, EFHD1, ELN, ELOA2, ELP1, ENSA, EPB41, EPHA5, FADD, FAH, FAM24B, FBXL19, FBXO43, FCF1, FGD2, FGFR1OP2, FIGNL2, FNDC10, FOCAD, FOLR1, FOXH1, FREM1, FRRS1L, FURIN, FUT6, GABRA4, GALNS, GBP4, GEMIN2, GET1, GGPS1, GINM1, GLRB, GLT8D1, GMNC, GNG12, GOLGA8M, GPR162, GPR173, GRP, H2AB2, H2AB3, H2BC10, H4C14, H4C15, HACL2, HAND1, HCN3, HDGF, HEXIM1, HIGD1C, HIPK3, HLA-A, HMGB1, HNF4A, HOXD9, HSPA1L, HTATSF1, HTT, IDH2, IFNA1, IFNA4, IFT81, IGFBPL1, IGFN1, IGIP, IL6ST, IMPACT, ING2, ING5, INKA1, INPP5A, INSL3, INSR, INTS2, IRF4, ISX, IWS1, KARS1, KCNN2, KIAA1671, KIF11, KIF22, KIF2A, KMT2E, KREMEN2, KRT26, KRT78, KRTAP10-12, KRTAP10-9, KRTAP5-8, KRTAP9-7, LCE3B, LENG1, LENG9, LIPI, LRRC30, LUC7L2, MAGEE2, MANF, MAPK4, MED29, METTL16, METTL26, MFN2, MIB2, MICU2, MOXD1, MPI, MRGPRF, MS4A13, MSI1, MTA2, MTURN, MYF5, MYLK4, MZB1, NASP, NCF4, NCR1, NDUFAF1, NDUFV2, NGRN, NIPAL4, NIPSNAP2, NKX2-5, NLGN2, NOMO2, NOMO3, NPL, NPLOC4, NPTX1, NR3C2, NRIP3, NRL, NSMCE2, NUF2, NXF2, NXF2B, ODAD2, OLA1, OPLAH, OR2A25, OR52B2, OR5D18, OR5K3, OR5P3, OR5T1, OR6P1, OSBPL5, PABPC1L2A, PABPC1L2B, PAK4, PALD1, PALM2AKAP2, PCBD1, PCBP2, PCDHAC2, PCDHB11, PCDHB15, PCDHGA10, PDGFRL, PELI1, PGAM1, PGS1, PHIP, PIK3CD, PIN1, PIP5KL1, PITPNC1, PIWIL4, PKM, PLBD2, PLK3, PMM2, POLE2, POTEI, PPP1R3D, PRAMEF12, PRKAB2, PRKAR1A, PSEN1, PSMG1, PSTPIP1, PTGES3L-AARSD1, PTPN2, RAB6A, RAI2, RANBP10, RAP1GAP, RASA2, RASSF10, RASSF5, RBBP6, RGS20, RGS9BP, RIOK1, RNASE3, RNF40, RORB, RPL36AL, RPL39L, RSPH10B2, S100B, SAA1, SALL1, SAMD7, SBK1, SELENOO, SERPINB13, SERPINF2, SETDB2-PHF11, SETSIP, SGCB, SGPP1, SHOX, SHPRH, SIGLEC6, SKA2, SLA, SLAMF1, SLC22A8, SLC25A18, SLC25A29, SLC35A1, SLC38A1, SLC38A10, SLC3A2, SLC60A2, SLC6A3, SLC9D1, SLIT1, SMYD2, SNF8, SNRPG, SNX18, SOHLH2, SOX30, SP5, SP8, SPA17, SPANXN5, SPCS1, SPMIP6, SPMIP8, SRPX, SRSF9, ST7L, STK32B, STMP1, STN1, STOX2, STXBP5L, SUCLG1, SYCE3, TAL2, TAS2R46, TBC1D8, TEAD4, TEF, TFEB, TIMM13, TIMM9, TM4SF18, TMBIM6, TMEM191C, TMEM214, TMEM252, TMEM72, TMEM74B, TMEM87B, TMSB10, TMSB4Y, TNC, TNFAIP2, TNP2, TOLLIP, TOMM22, TOR1A, TPM1, TPSAB1, TRIM37, TRUB1, TSEN2, TSNAXIP1, TSPAN1, TSPO, TSPY2, TSPY9, TTC39A, TTLL3, TUBB6, TUBG1, TUBGCP6, TVP23B, TVP23C, UBE2D3, UBE2M, UBFD1, UBXN7, UHRF1, UIMC1, UPRT, UQCC3, USO1, USP37, UTP4, VEGFB, VEZF1, VPS13A, WDFY3, WDR72, WDTC1, WHR1, XAB2, ZC3H14, ZFC3H1, ZNF140, ZNF587, ZNF616, ZNF7, ZNF713, ZNF778, ZNF879
Column: 41408_2023_863_MOESM4_ESM.pdf-620-LRRC73
Caption: genome-wide CRISPR-Cas9-mediated knockout screens in haploid and diploid KBM7 cells (Fig. 4c, Supplementary Table **3**)  Supplementary Table 3

Genes (438): AADACL4, ABCF3, ACAT2, ACLY, ACTMAP, ADCY2, AFMID, AIDA, ALG12, AMBP, AMH, ANKRD13B, ANXA10, ANXA6, AOAH, AREG, ARFGEF3, ARHGAP4, ARHGEF10, ARHGEF28, ARHGEF35, ARID3A, ARMCX5-GPRASP2, ARSL, ASCL2, ATAD3B, ATAD5, ATG2B, ATOSB, ATP5PF, ATP6V0E2, B4GALT5, BAG3, BBC3, BBLN, BCL2L13, BLOC1S4, BRCC3, BRD2, BRD3, C10orf88, C11orf16, C1GALT1C1L, C8orf33, C8orf82, CABP2, CAMSAP3, CANT1, CARD9, CARTPT, CBLL2, CBR1, CBX4, CCDC33, CCND3, CD70, CD9, CDK3, CEP295, CEP350, CFAP210, CGGBP1, CH25H, CHL1, CHRM5, CLDN34, COL18A1, COL26A1, COL2A1, COMMD6, COPB1, COPG1, COX20, CRIP3, CSGALNACT2, CTAGE4, CTAGE8, CYP26A1, CYP4V2, D2HGDH, DCAF15, DDX47, DHRS4, DISP3, DMRTC1, DMRTC1B, DNAH12, DNAH14, DUS4L-BCAP29, DYNLT4, EDN3, EIF1AY, EIF3E, EIF5AL1, ELF3, EMC10, ENO4, ENTPD7, EPHA4, EPS8L3, ERO1A, ETV3L, F8, FAHD1, FAM167B, FAM209A, FAM227B, FAM237A, FAM76B, FBXO31, FBXW8, FILIP1L, FNBP1L, FNTA, FOXL2NB, FRMPD1, G6PD, GABRA6, GAD2, GALNT9, GALNTL6, GEMIN6, GEMIN7, GEMIN8, GFM2, GH2, GID4, GLP1R, GNB1, GNG11, GNMT, GOT2, GPA33, GPR139, GPR37L1, GRB7, GSK3B, GTF2B, GTPBP8, H1-5, H2AC13, H2AC14, H3C1, HDAC9, HEBP2, HEYL, HHIP, HMCN2, HMGN1, HMHB1, HOXB8, HOXD3, HPGDS, HPS1, HPS4, HRNR, HSBP1L1, HYAL3, IBSP, IFNA13, IFNA21, IFT122, IKBKB, IL1RAPL1, ILK, INAFM2, INIP, INTS10, IQCN, IQSEC2, IRAK1BP1, IRS4, ITIH4, ITPRIP, JAG2, JUND, KBTBD4, KCNA1, KCNA10, KDM3A, KDM4B, KHK, KIAA1191, KIAA1210, KIFBP, KLHL22, KRT10, KRT33A, KRTAP16-1, LAMB1, LARP1B, LGI4, LHX6, LIPN, LMAN1L, LMNTD1, LRRC59, LSM11, LYNX1, LZTR1, MAG, MAGEB18, MARCO, MCMBP, ME1, MED31, METTL27, MGAT3, MGST2, MIF, MLST8, MRE11, MROH2A, MYRF, NACA, NCAPD2, NCCRP1, NDUFB6, NEURL1, NEURL2, NFAM1, NFYA, NFYB, NHLRC3, NKTR, NOTCH2NLA, NOTCH2NLB, NOTCH2NLC, NOXRED1, NPM1, NSUN5, NUB1, NUBP1, NUBPL, NUDT9, NUP160, NUP188, NUP58, NUP85, OR10G7, OR13C4, OR1E2, OR1L3, OR4A47, OR4D2, OR4F6, OR52M1, OTOP2, P2RX1, P2RX4, PAAF1, PAXIP1, PEA15, PEX6, PFDN1, PHGR1, PHKG1, PIGG, PIP4P1, PISD, PKMYT1, PLAAT4, PLEKHG7, PLK2, PM20D2, POFUT1, POFUT3, POLD3, POLE4, POU4F2, PPARG, PPCS, PPDPFL, PPEF1, PPFIA1, PPP2R5C, PRKAR2B, PRKCA, PRPF39, PRR35, PRR5-ARHGAP8, PRRT3, PSMB2, PSPC1, PTGER2, PTGR3, QTRT2, RAB11FIP5, RAB13, RAD52, RAP2B, RAPGEF5, RAPGEFL1, RARS2, RASL11B, RASSF1, RBBP8, RBM10, RBPJ, RDH13, RHBDD3, RHBDF2, RHOT2, RHOXF2, RIMS4, RINT1, RNF215, RNH1, RPGR, RPS6KA5, RSKR, RSL24D1, RSPH10B, RTP5, SACK1E, SACK1H, SACM1L, SCARA5, SCGB1D4, SDHAF1, SEH1L, SEMA5B, SERP1, SETD6, SEZ6L2, SF3A2, SF3B1, SFR1, SFXN2, SH3BGRL, SHANK3, SHTN1, SIX3, SKA1, SLC22A25, SLC30A5, SLC35G3, SLC36A3, SLC38A8, SLC6A20, SMAD6, SMG1, SMIM24, SNRPA1, SNX1, SOD3, SOX15, SOX21, SOX3, SPCS2, SPEM1, SPINDOC, SPRR2A, SPRR2B, SPRR2D, SPSB1, SQOR, SRP14, SSX2, SSX2B, STATH, STON1-GTF2A1L, STRA8, STX10, SUCLA2, SUPV3L1, SYNGR2, SYT6, SYTL3, TAAR1, TADA2A, TADA2B, TAF1D, TANC1, TBC1D30, TBK1, TECRL, TEX30, TGOLN2, THNSL2, TJP2, TLCD1, TLE5, TMA16, TMED8, TMEM158, TMEM185A, TMEM186, TMEM191B, TMEM88, TMF1, TMOD2, TNNC1, TNS4, TOR1AIP1, TPGS1, TRIM51, TRPC7, TSFM, TSPAN12, TSSK4, TSSK6, TTC23, TTF2, TTI1, TTLL4, TXNDC15, TXNDC16, TXNDC17, TXNRD2, UBE2K, UBL4A, UGT2A3, USP14, USP36, VCX3B, VPS45, WASHC4, WSB1, XPOT, YWHAQ, ZC3H11A, ZC3H12B, ZC3H7B, ZFP30, ZFP37, ZFR, ZNF10, ZNF155, ZNF233, ZNF511, ZNF526, ZNF680, ZNF705A, ZNF799, ZNF844, ZNF875, ZSWIM6
Column: 41408_2023_863_MOESM4_ESM.pdf-621-DGKG
Caption: genome-wide CRISPR-Cas9-mediated knockout screens in haploid and diploid KBM7 cells (Fig. 4c, Supplementary Table **3**)  Supplementary Table 3

Paper: PMC10247733 (part 6 of 15)
